Paper: PMC9297641 (part 13 of 92)
Source: Rummagene, which extracts columns of genes from supplementary tables. Genes are given as human symbols even where the study used another organism, and not in the table's order.

Column: 12920_2022_1306_MOESM3_ESM.xlsx-GO_gene_sets_used_in_the_GSEA-Unnamed_48
Caption: Additional file 3. GO and KEGG gene sets used in the GSEA
Genes (2251): PLCG2, NDUFA9, CLCNKB, PSMC6, MCM7, CLCN3, SPAG16, RUSC2, SHMT2, POT1, CNTROB, NDUFS5, TRIM25, C3, SSR4, HMGCR, COL18A1, NOL3, GGA3, OPN5, SMARCB1, AP3B2, RYBP, POU2AF1, CTBP1, FYN, SPTBN5, ACOX3, LMOD1, FANCF, LAS1L, ERCC6, SMAD4, PTGER4, VAMP2, OVOL2, RAB11A, PIPOX, KCNK3, HLA-DQB1, TRIP6, CORO1A, SND1, DDX20, TIMP2, GM2A, RDX, CNOT1, GTF2H4, ATXN2, SORL1, PNCK, PRELP, DSC1, SRCAP, DVL1, AIP, GMPPB, MANBA, IGFBP5, COQ6, HOXD13, PLSCR3, HSD17B13, TMED10, SEMA3E, RARG, PDE4A, KIAA0753, GCHFR, DYNC2H1, PIGH, HSD17B12, PPP2R1B, TUBB2A, MYH3, PSAP, LIPE, SLC8A1, CLCN4, EGF, ITGA5, DHCR24, CD2AP, ZMPSTE24, PLD1, HRAS, GTF2E2, ATN1, VPS54, GABRD, TTL, GNS, UBQLN2, PDGFA, GTF2H5, CYFIP1, TLR8, ERCC1, EHHADH, FOLR1, TF, IFNG, SLC25A13, DRD4, RPL26, MX1, UBB, RHBDD3, UMOD, PPP1R8, ARRB1, ZDHHC3, TSPYL1, SOX15, TUBGCP6, SLC1A3, POLR2K, NSUN6, CRAT, KIT, P2RX7, FZD2, SDCBP, PDXK, DHX16, GAP43, STX11, IGFBP4, TMEM115, NDUFAF1, FBXO9, COX7B, KRT6A, PLXND1, AMFR, RIGI, HEXB, CACNA1H, GALK1, INPP5B, CDC20, CDC16, MMP14, TLR4, SLC6A4, PTEN, FRAT2, DOCK1, TOP3A, PIGL, RPL31, TCF15, STIM1, NDN, PPM1A, PSMD10, CNP, TYRO3, TP53INP2, RNF13, RLBP1, TBXA2R, BTRC, DVL2, B3GAT1, TOMM20, IRF5, ATP6V1E1, CATSPER2, BCR, SLC44A1, ENDOG, ABCD1, RASSF1, PIK3CG, ISL1, RB1, NOX4, TBC1D20, CNTNAP2, TNFRSF18, RAB3GAP1, KRT17, DHDDS, DDX54, CLTB, GBP5, C1S, TFAP4, PENK, HKDC1, SLC2A14, FUT4, TXN2, MAP3K1, RPL22, TNFRSF10B, TBX21, TBL2, CYLC1, SLC39A6, CCBE1, NDRG4, SH3YL1, MCOLN3, PTK6, DTX3L, KCNH8, ACADVL, PDCD1, GAS2L2, PIGN, RNF2, ABCA1, CRK, NUP88, LRRK2, BCOR, DARS2, NPPC, S100A1, ADAMTSL2, ARID5B, SNAP29, FGF23, ARFIP2, TRIO, KCNA3, GRB10, NBN, PSMC3, SLC36A1, PKD2, OPA1, MID1IP1, ABHD5, FZD7, MAPK7, DCAKD, SRF, GNB1, ADNP, SPHK2, ALDH3A2, SLC25A20, DAZ2, CD36, B3GALT2, SLC39A1, SCN9A, SLC25A3, TNFRSF21, PCBD1, MPI, FOXK1, NEK10, PYCR1, NME7, MAP2K1, GDF7, KRT18, BAP1, MAPK14, OR2AG1, MAPRE3, PRKAR1A, GZMB, MYLK2, ADIPOR2, ANXA8, KCTD1, NCF1, HTR3A, ARMC5, ACD, ATXN3, SNRPN, DMPK, ATP2B1, NFIA, CCNB1IP1, RDH10, WASL, DCHS1, PHYH, SERPINF1, MCCC1, IL12RB2, ERCC2, PKD1L1, RAD51, CIC, VAMP8, SORCS3, POLR1B, FKBP8, ATP6V1B2, CCAR1, LAMA3, TRMT1, F8A1, RAB37, GALNT10, ECT2, MBP, DICER1, CCT6A, PTAFR, EIF4H, B3GALNT2, SLC38A2, VPS37B, EDAR, DRG1, IL1B, HTR2A, CDC42, RPL11, IMPDH1, TBX15, MAN2B1, DCTN1, TRPV4, MLH1, KISS1R, FKBP1A, CCR2, PRKCE, KDELR2, NID1, RORA, TRAPPC4, EPHA3, CCL3, CWF19L1, HDAC9, AP2B1, STX16, ZFYVE26, C1RL, RNASEH2A, PTPN3, DAB2, CPAMD8, PMS2, CHMP4B, CLSTN2, HLA-DRB4, RAP1A, POLN, MYO1E, SPOCD1, ITLN1, UQCRC1, TST, NSUN2, PHEX, MYF5, DYSF, SEMA4C, DLG3, UGT8, BACE1, ERRFI1, ATIC, GUCA1A, RPIA, IKBKB, BMPR1A, MCF2, LRP6, SYNE2, LAMP1, IL4, GTF2B, ATP13A2, EIF2B2, WDFY3, KCNG2, EPHX2, CPSF1, KRT1, KIF15, SYCE1, EN1, METTL3, TRAF2, PAK3, SEMA3F, QDPR, IL17RC, CDH23, DNAAF11, SLC25A11, TFAM, DYNC1H1, PDE6A, IL12A, NXF2, ANXA1, TRNT1, TGFBI, DPPA3, FUCA1, MSH6, EGFR, DDX3X, AURKA, SKI, POLR2A, OR5M3, C3AR1, JAK2, TSEN54, RPL35, FZD3, STK40, NPLOC4, YTHDF2, TOR1AIP1, PSMD7, KRAS, SYNGR1, DUSP5, ADAM21, ANGPT1, OGDH, SMG1, EXOC4, SPTB, RAB23, ERAL1, TPRKB, PLA2G4E, CNGA3, CTTN, EPHB2, ERBB4, ITGAV, PTPRR, DOK2, XRCC5, CEACAM1, GPR35, COG4, RAB11FIP5, RBPJ, SYT5, PNPO, RUFY2, FKBP1B, FLNA, IL6R, NFE2, SNRPB, LTBP4, CNNM2, MRPL24, UBOX5, NEU1, CLTCL1, KLF4, CHMP2A, IMPG2, FXYD7, SDC1, CAV1, UCK1, KCNJ8, DHX29, PIGY, PCOLCE, DNMT3B, ATP1B1, IL10, PPP5C, AQP1, PCDH19, TSC1, SOCS3, TP53BP1, ANKRD27, SMARCE1, UBE3A, MT1X, DUSP6, TFDP3, SHB, RFC2, PPIB, SMAP1, TXK, NXT1, STK38, TBX19, TBC1D16, EFNB2, GLB1, ITGB2, TWIST1, VEGFA, U2AF1, XYLT1, HSP90AA1, TFCP2L1, RAB5A, TMEM67, KIAA0586, ABCA5, GRHPR, TMBIM1, GSTA4, STK36, RHAG, GFI1B, ADRB3, EDARADD, KLRD1, ZNF335, MAK, NOS3, SLC25A24, ATF4, GCLM, SLC25A28, SLC45A1, KDR, EP300, GNAO1, BBS2, HS3ST3B1, OBSL1, TTLL1, GRAMD1A, MAPK8, NRP1, ZNF502, SENP6, TGDS, PGAM2, CPAP, MYD88, FBXW7, ZC3H14, PPP1R9B, SMAD1, CHIC2, LCK, C9orf78, IKBKG, NUDT11, TLR9, CA4, GSTM2, FER, KIF7, CAPN14, STAR, TDRD1, CYP11A1, MTPN, SLC19A2, BCL3, P2RX4, ERBB2, AMACR, PSMB2, PIN1, PUS3, SH3RF2, MDM4, ARID3A, VPS13A, ATP8B1, TAP2, ODF1, SACS, HSPB1, HMGB1, PA2G4, MMP3, PHOX2B, SPTAN1, ENPP1, ENSA, IQGAP1, RIPK3, HSPB6, SRP9, SOD1, GTF2H3, AP1G1, MED12, AP4B1, CSNK2A1, ARHGEF6, KCTD7, CAMK2D, MYOCD, GLO1, TGFB1, TTK, RNF169, HSPA8, FRAS1, DKKL1, KIF24, ANGPT2, RAD21, PCCB, CD19, SLC2A5, NCF2, MGAM, SLC12A4, SURF1, CLEC4G, PRSS12, HAS3, PCBP4, ZBTB7B, ST3GAL3, AIPL1, FGFR3, PTPRF, MAPK15, PTPN11, CD209, CSNK1D, PLCB1, MASP1, TRIB3, DHX36, CLDN18, EGR1, CLN6, ECHS1, PIK3CD, PTPRN, OTUB2, MITF, GNPTAB, FCHO1, SNAP23, CNN3, PCBP2, PLAGL2, HARS2, CCT5, PPP2R2A, RAB21, PSPC1, DHODH, NIPBL, RYR1, BMP2K, PRIM1, LAMA1, CS, KCNA1, GATA2, SLC35A1, WT1, CYP26C1, TGFBR2, KRIT1, IDH2, SIRT2, TMEM38B, PNPLA8, OSGEP, SMC3, PDXP, STRBP, NUP133, MPL, PDYN, BCL11B, MGMT, HLA-A, KLF13, AHCY, TSC2, SNW1, HMOX1, KCNJ5, ALDH5A1, GATA4, NTSR1, RANGAP1, CTSB, ATF2, COL1A2, SEC23A, HTR3D, ACAT1, PYCR2, DNAL1, HUWE1, PPP1CA, GRIN2B, GPC3, NCOA1, MSH2, RAB33B, MRPL48, PAFAH1B1, GNB4, DNAJC15, PPP1R15B, ETV5, RPUSD2, SPAST, DGKQ, RBMXL1, CYP27B1, OPRM1, ALOX15, SNX14, RIPK4, MPV17, NEXN, ODAD4, SQSTM1, FGB, SYPL1, DPYD, AMBP, CHRNA2, SLC12A5, AGPAT2, E2F3, AUH, GSTP1, MYCN, FASLG, ASXL2, SGCG, SPP1, ARG2, RBPMS2, PYHIN1, NXN, MAS1, MEN1, RPS27L, ATP7A, EEF2, AFF4, EXT1, SMAD7, BCORL1, TP53, SP110, CD2, KIF1B, PTK7, PURA, ANKRD33, NFASC, APOC1, KCNH2, PLK1, SOX10, AP2A1, PHB1, CEP57, PLOD3, RNF5, TRIP13, PCF11, FANCA, LHX5, WNT7A, FCN1, IAPP, SWAP70, FGF9, OR10J5, TNRC6B, INPP5E, INSR, B2M, IL12RB1, KRT15, HMGA1, SLCO1B1, AVP, NR2E1, RAN, ERCC5, WNT16, GABRE, EPB41, LDHA, GRIK2, PML, ADRA1A, HSPA2, IFT54, AP3D1, CTNNBIP1, NTF3, NFATC1, ELAC1, UPF3B, HOXA2, CPA3, EEF1A2, HSPA1A, HOXD9, NEDD9, RTTN, GAA, ASAH1, SS18L1, TMLHE, CCL19, LEPR, TMEM107, CCL21, DUS1L, RIF1, BLOC1S3, POR, GTF2I, PTN, DPAGT1, SIM1, DRD3, ATAD3A, CCNT2, DDIT3, WNT6, UBR2, JAK3, ADM, GTF2H2, SON, COX6C, MFAP5, CYP2U1, CDC50B, NF1, IQGAP3, P4HA1, CASQ1, NDUFC1, NUP93, HIPK2, WBP2, SIRT1, ADRA1B, CPT1A, PDZD11, EDN1, SLC45A2, PRDX2, ITGA2B, IL2RG, WNT3, DUSP1, SMPD2, MYF6, IQCB1, FBXO31, PECAM1, DNM2, TNFSF4, COCH, ARG1, BAG4, BAK1, RAD51C, VGLL2, ITGB1, PELI1, PDGFB, RYR2, INPP5F, LDLR, B3GALNT1, GPR101, KIF4A, RPS14, NLRP3, ATP6V1A, QPRT, JUN, PMP22, CREB1, DEFA3, TAF1L, TLR7, TWSG1, NR0B1, NOS1, PCM1, EIF4G1, ACSL5, NR1H4, EBNA1BP2, STXBP2, EZH2, LMNA, IL6, DVL3, UACA, PEX13, DEAF1, TSPYL5, NF2, PHF6, DACT1, HLA-DRB3, SLC39A13, LSM5, COL17A1, FABP4, TKTL1, KCTD2, PSMD1, FABP1, PEX6, AVPR1A, FGFR4, RABL3, TLR2, CD3D, WNT1, HLA-DQA1, POMC, SETMAR, ADAM19, IL7R, PLA2G3, SAMD9, LAMP3, ZNF366, JAK1, EPHB1, NTRK1, FMNL3, IDH3G, SMARCAD1, PARD6A, SKIL, ODC1, PRKAA1, ADAR, PSMB10, CYP27A1, PSMB8, HLA-F, CUL7, AACS, ATP6AP2, MDGA1, GAS1, HMGCS1, MYCBP2, GLRA1, BSCL2, GAL3ST2, PDGFRB, CRYM, BICD2, RPS20, C14orf39, CKS2, PSAT1, CHCHD1, TMEM59, ACY1, SAP130, ALDOB, FOXE3, SCNN1G, CRYGN, SLC25A4, DES, NARS2, BRF1, PDIA3, SIL1, ATAD1, HERC2, SPTLC2, SYNJ2, SH3GLB1, BBS4, BMP7, CASP8, DERL2, CBLB, GPC5, MMP9, FAS, SRR, PHF5A, CTNNB1, MORC2, RC3H1, ZBTB7A, SNAP25, DMD, DDOST, ANKRD16, BCAS3, SRP54, IL1RAP, CD55, SLC38A5, CDC7, ANAPC1, CD177, SRPK1, CD74, DGKA, HLA-DRB1, MEF2C, OPA3, ALOX15B, SCNN1A, TRPV3, PSMC4, PEX10, PLCL2, LZIC, MUC2, SCP2, EPHA8, FOXB1, KLHL7, SCN5A, NDUFA13, NGLY1, LPIN3, CCR5, INHBB, CD46, DNAJC19, ATP12A, CDY1B, GRIN2A, NDUFA12, STXBP1, POLR1A, PRR5, FBXO2, TNFRSF1A, DERA, ABL2, CRH, NDFIP1, PLCE1, TDRD9, SOS1, TGFBR3, TPM2, CDADC1, KCNMA1, SLC12A2, UPP1, GNPDA2, ATF3, MAX, RNF43, DHH, CBX4, ITGA2, PARN, ACTL6B, CDT1, TARDBP, AKR1C3, SLAMF8, NODAL, CRBN, PTPN22, RPS28, CHAT, TRAT1, CD86, CHN1, DNASE1L3, HDAC1, TCF12, STRN3, FBXW11, CNOT6, CNOT2, SCRIB, DHCR7, NDUFS8, FCGR1A, ADH4, RDH12, GNAI1, RICTOR, SRY, KIR3DL1, TMEM14A, MTA2, PPP2R3C, ABCC6, NUMA1, KLHL24, P2RY6, UGDH, RGS2, CNOT3, MMP1, SREBF2, NPC1L1, LIF, GLI1, CAMP, USP9X, COL9A3, OXSM, DNALI1, ZC3H8, ZFP36L1, EPDR1, NETO2, MLLT6, DCLRE1C, GAD2, CHST6, LGALS9, SNRPG, ROCK2, SLC30A3, KCNK9, ACVR2A, PTGES2, SEC61A1, NFE2L2, DUSP2, CRB1, LMAN1L, LINS1, GUCY2D, DNAJB1, NAT10, PSMD9, DPYSL3, SAR1B, CYP4F3, CRHBP, EFCAB3, SHOX2, BAZ1B, TNNT3, AXL, CREBBP, NOTCH1, MUC15, PGAP1, MTHFR, HORMAD1, PPOX, ALG8, DLST, FANCC, FFAR2, NAP1L1, TLN1, ABRA, LRIG2, CFTR, MYH11, ANAPC5, TLE1, PTMA, FAM20A, WNT11, MYO5B, DGCR8, PFKM, REN, CABP2, PARP4, TBC1D24, STATH, SNRPF, WFDC5, AIF1, STAG3, HBA2, CHD7, CD83, MLH3, RASD2, SRC, VAC14, RPL13, SUCNR1, FBXL14, FREM2, STK3, DISC1, CLEC7A, CNR1, SOX4, BRD1, TWIST2, KIF12, GOLGA8B, CHRNE, RAB14, BLM, MRPS16, EGR2, PLAA, DAG1, RP1L1, MTX2, KRTAP10-2, PLK4, RPSA, ANXA6, BRD2, MYC, BMP5, KCNJ15, PRKCQ, IRS2, SFXN3, MAPK8IP3, TOE1, COL1A1, ASCC1, APEX1, GP1BB, CHST11, CAV3, PKP4, AKR1B1, NDUFS3, TUBB8, BCL2, GSK3B, ACTB, IGFBP2, SRPK2, NT5E, AGL, NASP, SYAP1, CRHR1, DGKH, NTRK2, NQO2, RHOBTB2, COL20A1, GNRH1, ACTL6A, FZD5, AMIGO1, FHL2, GNB2, MYBPC3, TJP2, NRIP1, AKT1, STAG2, GMNN, AMN, NOL10, MAP3K3, MCM4, SOS2, FAM107A, GATA5, PPP1R10, KCNQ1, PKHD1, HLA-DQB2, NUB1, SMCP, ETS1, ELK4, SMYD3, DNAH7, ATRX, EOMES, FKBP6, RBBP8, MAN1A1, TFG, FZD6, ETV2, SIRT4, HMGA2, DRC4, PNMT, PSME4, HSF1, CLASP1, CDKL5, CD9, GNAQ, LRRC38, ASH2L, JMY, GABBR1, PRRT2, LBP, SYK, IRF1, CDCA5, RSPO2, ATM, SYT7, PHKA2, CYP7A1, RARB, SLC30A8, PEX11A, POLR2B, RPL27, TRPM6, MDFI, PDCD4, PEX5, ASAH2, XRCC2, GBP1, SBF1, PAX8, ITGB8, SDHA, G6PC3, MYL6, ADA, TRAF7, PRKAG2, DNAJC6, NUP214, EBP, PRKCD, AFF2, SORBS2, LMAN1, ATP6V0C, CAMK2B, TBX3, HOXD3, LMTK2, ADAM17, PLCH1, LRP5, RPS15A, FGR, MRPL50, CYP4A11, MRPL46, FUS, RLN1, ADSL, CASP3, IVNS1ABP, DNMT3A, RNF126, RNASEH1, USP8, KPNA2, PTK2B, SOCS6, FOLR3, UXS1, RNF40, LIG4, CXCR4, ST3GAL1, COL11A1, SLIT2, NUP210, OSM, SLC37A1, OFD1, CSTF2, CEP250, NUDT16L1, NPHP3, AGPS, SNX24, PLD3, HMGB2, NOTCH4, FCGR2C, SFRP2, GRHL1, GCH1, ALCAM, SEC24C, ESR1, SMARCD3, EIF2B4, GDI2, CBL, GOT2, SLC25A30, TACSTD2, DPM1, OMA1, ARL8A, GRK1, FGF2, MGAT5, NAGA, CTSZ, CDKAL1, BOK, HSD17B8, ADRA2C, POMT1, ATR, PHGDH, PROP1, ARID1B, ELMO2, RAB26, MAN1B1, PPP1R2, GRB2, ATP10A, MBTPS2, OR6Q1, NHERF1, IDUA, GHSR, VPS35, IRAK2, ARHGDIG, LIMK1, SLC19A1, MMP21, POLK, EFNA5, CRX, MEGF8, FRMD4A, PDE2A, SCD, UBN1, HSPA1B, NOC2L, HNF4A, KIF3C, HEY1, RARA, RPS3, TRIM52, RGS4, HEY2, DAPK3, PSMA5, HIF1A, GALT, SLC7A7, WDR19, MAG, NDUFA3, NDUFB11, PRX, SCYL2, NBL1, MPDU1, SLC25A19, EIF2AK4, DPP4, LHX1, CLCN5, IRS1, MAPK3, POLG2, ITGB3, NOL11, BLMH, HELLS, MRPS22, GFPT1, USP1, NPM1, GSK3A, RACGAP1, IFT140, BACH2, NQO1, FGF3, CD59, P2RX5, TFPI, RIMS4, WDR77, ASXL1, ZYX, G6PC1, PHF1, POU3F2, AGTR2, TMEM38A, GATA1, TPR, AUTS2, PLA2G2A, ARF1, CTRC, DOCK6, DTX1, CCDC8, MTDH, RAC1, ODF2, CBFB, ZNRF1, KIF5B, RAB8B, ALDH18A1, ZNF148, PHKG2, NKX3-1, SCN10A, DYRK1A, LSM3, ALG12, COG1, TACR3, PUM1, TPPP, GUCY1A2, SLAMF7, MAGEL2, NKX2-3, GNAT2, SLC9A9, RPL30, UTRN, TFDP1, VPS13B, ARHGAP4, TNNI3, PIK3CA, GRIN1, LCE1F, CDC14C, BID, RSPRY1, PEX1, SPO11, HBB, TNFAIP3, GPR174, NR2F2, NPFF, B3GNT4, VNN1, NLGN1, CLIC2, GPX4, GTF2A2, PPARA, ESPN, CNOT7, SLC35A2, ADORA1, POU5F1, SYNJ1, DKK1, POLD1, BSN, RPL36A, EVC2, BMP6, MAPK1, PNPLA2, CIB1, NDUFS4, DLL1, CEP76, HSPA1L, EIF5A, POLR1D, NSDHL, RND1, YWHAH, KIF14, ICOS, SREBF1, PRNP, CCL20, ADORA2A, ASH1L, FH, MYH6, EMD, CUL3, SMARCA4, RBM4, CPEB3, STK38L, LACRT, HGS, DIP2B, TAF13, SLC29A3, CHD2, TNFRSF13C, HOXB9, ZC3H12A, HCN4, HIRA, AGRN, SRGAP2, NOG, AIFM1, PPP1R15A, GPRC5B, PF4, TFDP2, AGA, HGF, LYN, COL13A1, AKT3, ARL13B, PDE6D, CD44, ASNS, ELN, SLC39A4, COL11A2, ITGAM, MDFIC, PFKFB2, SMAD3, PTGER3, MFN1, FKRP, PLCG1, IFT122, GBA1, VILL, RPA4, BAMBI, MAPK11, AKT2, PCSK9, TRIP4, COL7A1, SLC25A22, NTHL1, UCHL1, SLC30A1, RERE, TAB3, PREPL, VPS4B, CR2, REEP1, LPIN1, SERPINB1, DYNC2LI1, GSR, CLDN1, ATP2A2, GABARAPL2, TPCN2, PTDSS1, APP, ECM1, GNAS, MRPL27, ALG9, RNF168, GNPTG, BRAF, CD34, RPL10L, RAF1, IL18RAP, TREM2, TGM1, DLC1, CSH1, MAP1A, MYOD1, CD79B, RRAS2, TBL1XR1, MEFV, TEK, ABCC1, EIF4ENIF1, ANXA7, CPT2, GATA3, LIPT1, D2HGDH, MAP2, MAFB, ATP6V0D1, STAT3, PEX14, SIRT3, DAP, APOA1, TNXB, HADHB, RNF8, MECP2, PDE4D, ABHD12, HNMT, PRPF19, CASC3, MYO10, SMAD5, AUP1, RNF31, FCGR2B, CAMK1D, SLC33A1, EFHC2, HLA-DPB1, AHI1, DUSP26, PRKCZ, DCLRE1B, PPP2R5B, DDI2, CFH, SLC16A2, LEP, SCT, ABCD4, CTNNA2, ADAM9, GAS6, NEFL, DDX5, DOCK8, PRMT1, SLC7A8, RBM8A, MDK, GPC4, BBC3, SLC9A2, ADIPOR1, CEP55, VCL, DRC9, CIRBP, COL5A1, BBS12, IL4R, EZH1, UBE2T, FTSJ1, KCNJ2, G6PD, DGAT2, AGRP, PIGQ, CA2, PTPRZ1, SLC11A2, RIPK2, ATP8B3, KCNA6, SPIRE1, SGCA, OTUB1, GCM2, NFAM1, PLSCR1, HBG1, ARHGEF2, TERT, LIMK2, DPM3, SIN3A, TRPC5, DIAPH1, GTPBP4, CALR, HSPD1, TBC1D22B, NUP155, DLG4, BCL6, UBE2V2, PSMA2, KLF1, PMS1, CEP72, ZDHHC7, ITGA3, ERCC8, NNAT, ARF6, LPL, DCBLD2, MAGEC2, POMGNT1, RNF183, SETBP1, RHOG, ARL6IP6, DYNC1LI2, IFT80, PLN, CD79A, IL2RA, MSR1, EEF2K, SYNE1, ITCH, ST3GAL4, PKD1, CHRNA3, TDG, RASGRP1, STOML2, CALCA, SPRED1, LRRC8A, DSP, PRKACA, EHD3, CC2D1A, INPPL1, CACNG5, PSEN1, RUNX2, OCRL, CTSK, PPARG, SMPD1, SNX6, PAK1, DYNLL1, GCNT2, CALM1, ZDHHC23, CYSLTR2, ITGA1, PPEF1, FHL1, SLC26A5, ANK3, SOCS1, HESX1, HCLS1, F11R, NEUROD2, CXCL11, EXT2, GNAI2, NEK1, TMOD3, LTBR, PSMC2, EPHB3, CYP2D6, TNNI2, GNAI3, PTPRM, HSPA5, STK39, ONECUT1, CBS, PEX26, HSP90AB1, LIMS2, SIRT6, ACTA2, RPS26, SSH2, PPP1R3B, FOXJ1, PRKRA, ALOX12, POLR2I, BMP1, PYCARD, IFT57, PDK4, SPHK1, MAP3K5, LAG3, SCFD1, LIX1L, EIF4EBP1, SLC12A9, PTGS2, ATP2A3, ADD3, BECN1, SMO, SATB2, N4BP1, PSMA7, ARK2C, CCL4, XRCC1, FOXH1, FRG1, RREB1, LEPROT, JSRP1, NONO, TRRAP, IDI1, NDUFA11, WNT7B, SGTA, ICAM1, ALG13, ARID2, MALL, SLC25A12, HPS6, PCDHGA6, IL18, EIF2B1, PMM2, IFI16, STX1A, GTSE1, GIT1, STC1, LGMN, UFC1, HLA-B, GPX1, RHOB, DTX3, MYBL2, ACTN4, TUSC2, ALG3, GGH, CRKL, ABCC9, ZFPM1, HYOU1, MVD, CAB39, BBS7, SLC39A14, PAXIP1, TPM1, CNKSR2, BTK, NEB, IGF1, ERLIN2, UROS, RPL29, SLC1A5, CD81, MYLK, SIX5, CD200R1, ADIPOQ, SDHC, PCSK5, SUPT6H, NTNG1, MCTP2, HLA-DRA, SOCS5, MEF2D, PLOD1, IL7, CHPT1, FIBP, LMX1B, KCNK6, BTBD7, PABPC4, CD48, ACBD5, TP53BP2, ZNF618, CD3E, CYLD, RPL7A, AFG3L2, TGFB3, ARHGEF5, DEFB119, UCKL1, ERF, BIN1, ADRA2A, TTN, EPHA4, TMOD1, PLAU, SMPD3, XRCC4, LMOD3, NFIC, NUP85, GDAP1, VWF, DYNC1I2, FOXC2, MGST2, IVD, UBE2B, TTYH2, VANGL1, KBTBD8, IL6ST, IK, PRKDC, AMMECR1, TYMS, PYGB, RRS1, DEFA4, YWHAE, MOCS2, PARD3, SORD, CSNK1G1, ACADM, COX11, HYCC1, TBK1, IFIH1, ABCD3, NOX1, TUBA8, HMBS, PIK3R4, RHOA, MYO1A, ISCA1, TLR3, ITGA4, EEF1D, DCST1, RFXANK, PSEN2, HOXB4, PSMD3, CD40LG, NDUFS7, IFT20, LNPEP, FBN2, POF1B, CRLF3, RAB11FIP3, STMN1, SIX4, ACSL4, RNF135, COL2A1, E2F7, ACVR1, ARL3, SNRPD2, PITPNC1, SHROOM4, KLK2, WNK1, EDNRB, STAC3, KIF3B, HSD17B4, ECE1, DTNBP1, ADCYAP1, STXBP5, MBTPS1, MTO1, OR2T6, ABL1, MAP3K7, TCP1, CRTAM, MRPL30, SERINC2, CSNK2B, FUT7, GALC, ZRANB3, ERCC4, KIFAP3, STIM2, PRPH, SHH, PRICKLE1, LUZP1, MTR, SLC17A5, YME1L1, PALLD, CHMP4A, HSPBP1, BOLA3, TFRC, NCBP2, CDYL2, TINF2, HPS1, PTS, DNAJB13, GREM1, TICAM1, FZD1, CDC14B, FANCM, ABCB6, NDUFS2, MYH9, SLC9A7, WNT10A, ABCB1, BCL2L12, FOXP3, MLLT11, HAP1, RNF103, MRPS35, PINK1, FOXF1, SLC13A3, PLEKHM1, SNCA, BMP2, SAMD4A, CDKN1C, SAXO6, SNX10, CALM3, TTC21A, ACAA1, PTPN1, NCSTN, SMAD2, FBXO38, PGAM1, TBCE, PAQR3, GPR27, ATP2B4, ZBTB1, B4GALT1, PIAS4, ETV6, CYP1B1, FGD2, IMPDH2, PITPNM1, OR2M3, CPT1C, PDPK1, SIRT7, ZBTB20, OR1S2, MAF, TPP1, CDC6, PPP1CB, GOT1, VPS4A, CHMP2B, CRIM1, CLEC14A, PCDH17, AIRE, POMT2, NDUFV2, CCT3, MADCAM1, PWP1, RIMS3, CX3CR1, CLCN7, PPP1CC, CLASP2, SPTA1, TMEM102, HOMER2, FANCB, FZD9, HTR2C, PARP1, BANF1, MUSK, PTPN23, EVC, SUMO2, SAR1A, SLC6A9, FBXL4, TNF, SPAG1, RAB1B, RTF1, EXO1, KIF21B, EXOC8, FAT4, RPL38, KIF5A, GNB3, SBDS, TMEM63A, HEPACAM, JAM3, PIGV, MYO1C, MAOB, NFKBIL1, CTSL, ITGB1BP1, TESC, CFAP418, MTMR8, FLCN, TRAK2, FBN1, PNKP, SHOC2, WDR37, OTUD6B, JPH4, STX19, KCND3, NCOA4, ZNF207, EPB41L5, PORCN, HIP1R, YY1, CCL8, OXA1L, ATP1B4, PLEKHG4
